Paper: PMC9451529
Source: Rummagene, which extracts columns of genes from supplementary tables. Genes are given as human symbols even where the study used another organism, and not in the table's order.

Column: JEV2-11-e12234-s002.xlsx-Sheet1-Gene_symbol
Caption: array collected from 128 breast cancer patients at the Singapore National University Hospital (Table **5**)  Supporting Information  Click here for additional data file
Genes (5): GAPDH ITGAV LGALS1 LGALS3 ITGB1
